Paper: PMC6312732
Source: Rummagene, which extracts columns of genes from supplementary tables. Genes are given as human symbols even where the study used another organism, and not in the table's order.

Column: STEM-37-102.nxml--Gene
Caption: Forward and reverse primer sequences corresponding to each tested gene are listed in Table **1**  List of forward and reverse primers, in 5′ to 3′ orientation, used for real‐time quantitative PCRITGA5SOX9ACANCOL1A1COL2A1COL10A1LPLALPLBeta‐Actin
Genes (8): COL1A1, ACAN, LPL, COL10A1, ALPL, SOX9, COL2A1, ITGA5
